Paper: PMC9381216
Gene lists read by software from the paper's tables and supplementary files (Rummagene). Names were converted to human gene symbols, whatever the organism studied; row order is not kept.

Column: OMCL2022-2775433.pdf-12-PDK4
Genes (19): ABCA8, CKB, COL4A5, FHL1, FNDC5, LONRF2, MAMDC2, MYOT, PINK1, PPP1R1A, PPP1R3C, PTN, RAI2, RGS5, SLC25A4, SORBS2, SRPX, TMEM100, ZBTB16
